Paper: PMC10923805
Gene lists read by software from the paper's tables and supplementary files (Rummagene). Names were converted to human gene symbols, whatever the organism studied; row order is not kept.

Column: 41467_2024_Article_46457.nxml-Table_1-Identified
Genes (14): ACACB, ALB, DST, DYNC1H1, GOLGB1, PARP1, ROCK1, RYR1, SF3B1, SMCHD1, SMG1, SPEN, SYNE1, TOP1

Column: 41467_2024_46457_MOESM1_ESM.pdf-1-Protein_ID
Genes (32): ACACB, ACTB, ALB, ASH1L, BTBD8, CPSF6, DDX5, DST, DYNC1H1, EFCAB6, GOLGB1, HNRNPA1, HNRNPM, IFI16, MACF1, MYO7A, NONO, PARP1, PUF60, ROCK1, RYR1, SECISBP2L, SF3B1, SFPQ, SMCHD1, SMG1, SPEN, SRRM2, SRSF1, SYNE1, TOP1, YBX1

Column: 41467_2024_46457_MOESM1_ESM.pdf-10-Antigen
Genes (6): AKT1, CD28, ICOS, MAPK8, RAPH1, SMCHD1

Column: 41467_2024_46457_MOESM1_ESM.pdf-11-Antigen
Genes (9): CCR4, CCR6, CD28, CD4, CXCR3, CXCR5, FOXP3, ICOS, IL7R

Column: 41467_2024_46457_MOESM4_ESM.xlsx-Mass_Spectrometry_report-Unnamed_5; 41467_2024_46457_MOESM4_ESM.xlsx-Mass_Spectrometry_results-Unnamed_5
Genes (41): ACACB, ACTB, ALB, ASH1L, ATP13A1, BTBD8, CENPF, COG1, CPSF6, DDX5, DST, DYNC1H1, EFCAB6, GOLGB1, HNRNPA1, HNRNPM, IFI16, INO80, LAMB1, MACF1, MIA3, MIS18BP1, MYH6, MYO7A, NONO, ODF2, PARP1, PUF60, ROCK1, RYR1, SECISBP2L, SF3B1, SFPQ, SMCHD1, SMG1, SPEN, SRRM2, SRSF1, SYNE1, TOP1, YBX1
